Source: Rummagene, which extracts columns of genes from supplementary tables. Genes are given as human symbols even where the study used another organism, and not in the table's order.

Genes (59): ATP2B1, PAPPA, PROCR, GAS1, PRG4, TIPE3, JUN, BST1, KRT18, SDC4, DSP, CD99, FBN1, SGK1, MALL, EGFL6, EGR1, FGF9, ZBTB16, CLDN1, PERP, PDGFD, HMCN1, BCHE, DSC3, RHPN2, CD200, RSPO1, PPL, SYT17, ADGRF5, GJA1, CDON, AHNAK2, BMP4, FGL2, THBS1, EDN1, OGN, SH3BP4, PTPN3, ANXA3, CCBE1, TIMP1, DPP4, HSPA2, ITLN1, MMP24, KRT19, PKP2, AQP9, WFDC8, PRKCI, EMP3, RGS1, CSN1S1, CCL2, CD9, SGMS2
Column: 13293_2025_777_MOESM11_ESM.docx-0-Supplementary_Table_S11_Common_related_extracellular_components_and_their_respective_transcripts_of_the_MH_female_vs_MU_female_and_MH_male_vs_MU_male_2

Paper: PMC12593901
